Paper: PMC6557806
Gene lists read by software from the paper's tables and supplementary files (Rummagene). Names were converted to human gene symbols, whatever the organism studied; row order is not kept.

Column: mmc2.doc-0-Unnamed_1
Caption: Supplementary tables
Genes (41): ADM, ANP32E, ATP6V0A4, BMAL2, CADM2, CBX3, CCDC126, CLIC4, CUL2, DDX5, DUSP2, FPGT, HEMGN, HESX1, HOXA5, HS3ST5, ID1, IL22RA2, INTU, KLF2, MAGEA10, NCK2, NDFIP1, NR1D1, NTF3, PCDH20, PIGP, PIK3C3, PPP2R5A, RAB1A, RAB23, RAB28, RB1CC1, RBX1, RNF170, RPIA, SCN9A, SPRY2, STK17B, TOB1, TTC33
